Paper: PMC4900182
Gene lists read by software from the paper's tables and supplementary files (Rummagene). Names were converted to human gene symbols, whatever the organism studied; row order is not kept.

Column: v1.xml-Table_1-Symbol
Genes (37): MMP3, DUSP5, ITGA10, PCDH9, AREG, STC1, INHBE, TXNIP, IFIT1, TGFBR2, IL1B, FGF1, MIA2, HSD11B1, MX1, NR4A1, PIK3IP1, MMP9, CEBPE, HAS1, PTGS2, SHC4, ENTPD5, NRP2, BMP2, CXCL1, ABCA9, PLSCR4, NR4A2, SCMH1, SEMA7A, NPPC, SP7, NR4A3, LAMC2, ADAMTS9, DCN
